Paper: PMC6004640
Gene lists read by software from the paper's tables and supplementary files (Rummagene). Names were converted to human gene symbols, whatever the organism studied; row order is not kept.

Column: ol-15-06-9633.nxml--Protein-coding_gene
Caption: of 17 HPV-integration genes were identified in the 25 cells from the cervical carcinoma (**Table II**)  Total number of sequencing reads supporting HPV integrationAGPSMT-CYBC1orf143CDH8AGPAT9DYX1C1HNRNPA3PTPRTAL445989.1MT-ND1SLC6A20AKR1B10BCL2L14TRPC5POU5F1BUSP9XTLE4Sum
Genes (14): AGPS, AKR1B10, BCL2L14, CDH8, DNAAF4, HNRNPA3, MT-CYB, MT-ND1, POU5F1B, PTPRT, SLC6A20, TLE4, TRPC5, USP9X
